Paper: PMC4300794
Gene lists read by software from the paper's tables and supplementary files (Rummagene). Names were converted to human gene symbols, whatever the organism studied; row order is not kept.

Column: IJNL-13-190.nxml--Unnamed_2
Caption: dermatosparaxis types3 (Table 1), as well as a growing list of apparently rarer subtypes (**Table 2**)  Rare variants of Ehlers-Danlos syndrome with currently unavailable clinical diagnostic criteriaTNXB, CYP21BHDCUnknownFLNAZNF469PRDM5COL1A2COL1A1COL1A1, COL1A2Not applicableFKBP14CHST14DSECOL3A1, COL5A2, MSTN (deletion)B4GALT7SLC39A13TNXB
Genes (12): B4GALT7 CHST14 COL1A1 COL1A2 DSE FKBP14 FLNA HDC PRDM5 SLC39A13 TNXB ZNF469
